Source: Rummagene, which extracts columns of genes from supplementary tables. Genes are given as human symbols even where the study used another organism, and not in the table's order.

Genes (10): ABCB11, BACH1, CYP2E1, CYP7A1, MAFK, NAT2, NR1I2, SOD1, TXNRD1, UGT1A1
Column: v1.xml-Table_2-Gene

Paper: PMC6241288
